Source: Rummagene, which extracts columns of genes from supplementary tables. Genes are given as human symbols even where the study used another organism, and not in the table's order.

Genes (426): PDSS1, DONSON, GPATCH3, PCGF6, ARHGEF39, DDIAS, CEP85, ZNF436, MTHFD1, BOD1, FANCD2, UBE2C, CDCP1, KIF4B, EXOSC8, TMEM88, HOXB2, SGIP1, CCNE2, CDCA2, H2AC8, UBE2S, RBBP8, FIRRM, XRCC2, KIF23, UBE2T, NDC1, TOP2A, DNMT1, IQGAP3, DNA2, MCM3, NEMP1, ATAD2, ZWINT, APOLD1, ORC6, GMNN, KIF11, H1-2, CROT, BUB1, CDC20, H4C4, ZWILCH, FANCB, PLK1, KIF4A, CENPP, GPR17, RGCC, PARP1, ACAT2, POLR3G, HLA-B, DHCR24, TPX2, C9orf40, AURKA, TMEM97, POT1, CCNA1, SMC4, GAS2L3, CDT1, REPS1, NCAPD3, NASP, ANP32E, CKS2, CHAC2, H2AC19, SGO1, MCM6, CHAF1A, HMMR, POC1A, OSGEPL1, PSIP1, GEN1, SLC7A5, POP7, MNS1, H2AC4, DCLRE1B, CENPM, STIL, RRM1, KIF18A, ZNF367, CENPN, MCM7, SLF1, MIS18A, CLSPN, PRIM2, RIBC2, KNTC1, POLQ, TMPO, SPDL1, RFC4, PARM1, LRRC3C, E2F7, ECT2, H4C9, HELLS, PBK, SAPCD2, GSTCD, CEP78, PRPF4, MELK, MTUS1, CYFIP2, FANCI, ELOVL6, MAD2L1, CDC25A, CEP83, H2BC14, H2AC13, DIAPH3, PPIL1, HLA-DPA1, FANCA, SPC24, CDC25C, ENPP1, PCLAF, LDHA, CENPF, PCBP3, TIGD1, HMGB2, BLM, G2E3, RMI2, ANLN, PTHLH, CCNB1, H1-5, TROAP, RNGTT, AP1S3, GPSM2, KIF2C, TICRR, CCDC18, KIF15, NUP54, SACS, ARHGAP11B, SASS6, WDHD1, POLE, H2BC3, KIF18B, NEK2, PRR11, POGLUT3, ZNF215, SPC25, SHMT1, TNFSF4, CCDC34, NUP85, CKAP2, CDC45, CENPA, FANCG, LRRCC1, TMEM171, TTK, OIP5, LBR, ASPM, TMEM217, RAD51AP1, LMNB2, MMD, RRM2, HLA-A, FBXO5, CENPU, E2F8, ACER3, DSN1, KNSTRN, ENO1, DIMT1, CDK1, CKS1B, NUP107, TIMM21, MBOAT1, NRIP3, CCDC15, INCENP, SHCBP1, POLE2, NCAPD2, METTL1, ESPL1, ARL13B, BORA, FIGNL1, ALDH1L2, EME1, TFAM, CCNB2, KIF14, DDX39A, MCM2, CBR3, SUV39H1, RLIG1, EXO1, MZT1, EIF2S1, C5orf34, PLK4, TTF2, BRCA1, BRIP1, RBL1, CORO1A, ZMYM1, CDC6, PRR16, SPATA18, CENPK, PRIM1, CDCA8, VWCE, BIRC5, GINS4, WDR76, PHF19, H2BC13, PTPDC1, NCAPG, CEP152, TUBG1, HAUS6, PRND, DBF4, PSAT1, DTYMK, TIPIN, DLAT, CKAP2L, RFC2, SMAP2, CENPI, HLTF, TEX15, PNN, TCF19, DSCC1, SELENOI, APLN, POLA1, SLC9A1, LDLR, DTL, GDF15, SKP2, PFAS, CDKN3, C18orf54, CENPW, SPIN4, NUP205, PRC1, MFSD2A, NCAPG2, PARPBP, NQO2, PAICS, H4C13, HASPIN, C3orf52, CENPO, RAD54L, SGO2, TIMM8A, SOX1, H3C2, AURKB, CDCA3, PARP2, CGAS, NUAK1, MESP1, FOXM1, DEPDC1B, CHRNA5, CALM1, ASTE1, TOPBP1, DARS2, KIAA1586, KCNB2, KIF24, RTTN, H2BC26, MKI67, R3HCC1L, TYMS, OR51E2, FERRY3, SULF2, H3C15, SKA3, SLC25A10, NUSAP1, ATAD5, EZH2, FAM216A, SUV39H2, ZGRF1, HAUS3, BRCA2, CCNF, TRIP13, PIGW, CEP55, IL33R, KIF22, TRIM22, ASF1B, NCAPH, UHRF1, ALKBH6, RAB27A, CIT, SKA1, MYBL1, H2AX, H2BC21, GINS1, CDC7, TP53INP1, MCM4, GTSE1, NUF2, ESCO2, MASTL, SMC2, SPA17, RAD51, RAD54B, MCM5, CENPH, MAP3K20, NCBP1, LYVE1, ARHGAP11A, SACK1D, H2AC15, MCM10, PEX7, ADORA2B, SLC25A19, NIBAN1, CIP2A, KIF20B, ORC1, H2AC21, CENPE, RFC3, PIMREG, H3-7, TK1, APOD, MIS18BP1, TRIM17, RFC5, OAS3, RNASEH2A, CCNE1, H3C11, GINS3, GINS2, USP1, CCNA2, HJURP, LMNB1, KIFC1, BUB1B, NEIL3, BARD1, E2F1, KIF20A, MYBL2, PKMYT1, GADD45A, RPL37, RMI1, KNL1, DLGAP5, FAM111B, CEP128, TIMELESS, MND1, NDC80, TMEM177, TCN2, NFATC2, EXOSC9, FEN1, CHAF1B, CHEK1, TBC1D31, MCM8, TACC3, GPN2, SPAG5, ZNF280B, DEPDC1, FAM111A, MDM2, MUCL3
Column: Table1.DOCX-0-Day_1_1
Caption: been shown to accelerate age-related atherosclerosis leading to coronary artery disease (Darby et al., 20**1**)  Click here for additional data file

Genes (79): NEDD4L, SUMF2, CXCL16, SEMA3C, KNCN, VWF, IFI6, GALNT15, THBD, SLFNL1, DIAPH3, ATAD2, VWA5A, PRR16, MCM10, IGFBP1, MUCL3, TCP11L2, PDK4, VSIG1, CFH, GOLGA8R, H4C4, IL33R, LTBP4, BABAM2, TXNIP, FAM111B, HLA-A, CCL2, FNDC8, SULF2, CCBE1, TSPAN13, GH2, SLCO2A1, CDC6, UBE2T, TNFSF4, PARM1, PTGS1, VIRMA, CCNA1, ARHGAP20, SLC44A5, MGARP, LYVE1, GRB14, UHRF1, UBE2S, SLC7A8, SDC2, HMCN1, CAPRIN2, ZBTB42, PLAT, CCDC80, SIX2, CXCR4, ZNF609, CDCP1, NPR1, MGP, OAS1, NIPSNAP3A, CPA4, KIT, PTPRD, GMPR, C19orf33, ZNF70, ITGA10, HLA-C, ZNF132, NCEH1, DBNDD1, SPC24, GSDMC, H2AC4
Column: Table1.DOCX-0-Day_7_1
Caption: been shown to accelerate age-related atherosclerosis leading to coronary artery disease (Darby et al., 20**1**)  Click here for additional data file

Genes (145): GPSM2, H2AX, KIF18B, CIT, CDK1, ASF1B, AURKB, KIFC1, H2AC4, ESPL1, SNAI3, CDC6, MCM8, DIAPH3, SGO1, TTK, KIF22, TACC3, PIMREG, LRRN4CL, MDM2, CCNG1, NCAPD2, TRIP13, KIF15, PHGDH, MYBL2, CDC45, HMMR, DTL, KIF20A, CDC25C, BRIP1, EXO1, TPX2, FOXM1, TOP2A, CDC20, CDCA2, ASPM, SASS6, NDC1, DLGAP5, CKAP2L, SPC25, BEND6, CENPF, ECT2, CDKN3, SGO2, IQGAP3, CCNA2, PRR11, NCAPG, ZWILCH, CENPE, POLQ, OIP5, GINS4, CDCA8, NEIL3, SKAP2, KIF4B, TNFSF4, BUB1B, SPATA18, GINS1, KIF11, CIP2A, SKA3, SPAG5, SPDL1, CDT1, KIF18A, NUSAP1, ANLN, PRC1, PBK, TYMS, NCAPG2, CENPH, DEPDC1, KIF23, RNASEH2A, FANCI, NDC80, BIRC5, SPC24, HJURP, LMNB1, UBE2T, SHCBP1, KIF14, RIBC2, PLK1, KIF4A, CCNB1, MNS1, SACK1D, CDCA3, ENPP1, NUF2, MELK, NEK2, CEP55, SMC2, NCAPH, H2BC14, TK1, CCDC18, UHRF1, MCM4, MKI67, C5orf34, MAD2L1, DTYMK, E2F7, CCNF, CDC7, FAM111B, CENPI, KIF2C, KNL1, MYOZ3, KIF20B, CENPW, STIL, FANCD2, GTSE1, CEP78, UBE2S, PCLAF, CCNB2, MND1, GINS2, LDLR, ENO1, TROAP, ARHGAP11A, ANP32E, BORA, ESCO2, TMEM176B, ZNF367, BUB1
Column: Table2.DOCX-0-Day_1_1
Caption: Click here for additional data file

Paper: PMC5404649
